Paper: PMC12077275
Gene lists read by software from the paper's tables and supplementary files (Rummagene). Names were converted to human gene symbols, whatever the organism studied; row order is not kept.

Column: MOL2-19-1404-s003.docx-0-Target
Genes (7): CDKN1B CDKN2A CDKN2C DNMT1 GAPDH HOXA9 MEIS1
